Gene lists read by software from the paper's tables and supplementary files (Rummagene). Names were converted to human gene symbols, whatever the organism studied; row order is not kept.

Genes (783): ABCA10 ABCG2 ABHD18 ACADL ACE ACHE ADAM11 ADAM20 ADAM28 ADAMTS2 ADAMTS5 ADAMTS8 ADAMTSL2 ADGRD1 ADH1B ADORA3 AEBP1 AGTR1 AIF1L ALCAM ALDH1A2 ALDH1L1 AMPH ANGPTL7 ANGPTL8 ANKRD2 ANKRD24 ANKRD33B ANKRD34C ANO1 ANTXR1 AOX1 APCDD1L APLNR APOB APOBEC3G APOE APOL4 APOLD1 AQP10 AQP4 ARFGEF3 ARHGAP28 ARID5A ARSJ ARSL ART1 ART5 ASB18 ASTN1 ATCAY ATP1B4 ATP2A2 ATRNL1 AZGP1 B3GNT5 B3GNT7 BAALC BACH2 BCL6B BDNF BEAN1 BEGAIN BHMT2 BLM BMAL1 BMP7 BOC BRCA2 BRINP1 BRSK1 BTBD19 C10orf105 C10orf67 C14orf132 C19orf33 C1QA C1QB C1QC C1QL1 C1QL3 C1QTNF1 C1QTNF12 C1QTNF3 C1QTNF7 C1orf105 C3 C4orf54 CA3 CACNA1B CACNA1E CACNA2D2 CACNA2D3 CACNB4 CAMSAP3 CAPN3 CCDC154 CCDC197 CCDC63 CCN3 CCN5 CCND1 CCND2 CCNQ CD109 CD163 CD163L1 CD1C CD226 CD38 CD68 CDC50B CDH23 CDH8 CDHR3 CDHR5 CENPA CENPV CERS1 CES4A CFAP251 CFAP57 CFAP58 CFAP77 CFD CFH CH25H CHAC2 CHADL CHAF1B CHD5 CHDH CHGB CHL1 CHPF CHRDL1 CHRDL2 CHRM4 CHRNA3 CHST15 CHST6 CHST7 CHST9 CHSY3 CIMAP1B CIMIP2A CLDN5 CLIC3 CLIC6 CMTM5 COL10A1 COL11A2 COL12A1 COL14A1 COL16A1 COL19A1 COL22A1 COL24A1 COL8A2 COL9A1 COL9A2 COLEC10 COLEC12 CORIN CPAMD8 CPM CPNE4 CPNE5 CPXM2 CRABP2 CRACD CREB5 CREG2 CRHBP CRIM1 CRISPLD1 CRLF1 CRYM CSDC2 CSF2RB CSPG5 CTSG CTSK CUBN CUX2 CX3CR1 CXCL14 CXCL2 CXCL3 CXCL9 CXCR4 CYP11A1 CYP4B1 CYS1 CYSLTR1 CYTL1 DCDC2B DCLK3 DHRS7C DHRS9 DIO2 DIRAS1 DIRAS3 DKK2 DLGAP1 DLL4 DMC1 DNAAF3 DNER DOK6 DPYSL3 DPYSL4 DRC11 DSCAML1 DUSP6 E2F1 ECT2L EDA2R EDN3 EDNRA EEF1AKMT4 EFCC1 EGR1 EGR2 EGR3 EIF4EBP1 EIF4EBP3 ELN ENPP2 ENTPD6 EPHA3 EPHB2 EPN3 EPOP EPSTI1 EREG ESM1 ESPN ESR1 ETNK2 ETNPPL EXPH5 EXTL1 F2R F2RL2 F2RL3 F5 FABP4 FAM107B FAM133A FAM181B FAM222A FAM78B FAM81A FAP FAT3 FCER1A FCGBP FCGR3B FCN1 FCN3 FER1L6 FERMT1 FGF12 FGF7 FGFR4 FHAD1 FHL2 FIBCD1 FILIP1L FKBP5 FLT4 FMO5 FMOD FN1 FNDC1 FOXI2 FREM1 FRZB FSCN1 FUT1 FZD2 GABRE GABRP GADL1 GALNT15 GATM GDF1 GDF10 GDF15 GDF6 GFRA3 GGH GJC2 GLI1 GLIS1 GMNC GNB3 GNLY GOLGA7B GPD1 GPD1L GPR173 GPR27 GPR39 GPRC5A GRB14 GRIA3 GRIN2A GRIP1 GSDMB GSG1L GSTM3 GUCA1C H2AC15 H2BC4 H2BC8 H3C14 H3C15 HAAO HAGHL HAPLN1 HAS2 HBA1 HBA2 HBB HCN4 HEY2 HLA-DPA1 HMBS HMCN2 HMGCS2 HMOX2 HOGA1 HOOK1 HOPX HOXB4 HRCT1 HSD17B14 HTR2B IER2 IER3 IFI44L IGFBP2 IGSF1 IL15RA IL18R1 IL20RA IL31RA IL33R IL34 INHBA INSYN1 IPCEF1 IQCN IRX1 IRX2 IRX6 ISLR ISM1 ITGA10 ITGA7 ITGAL ITGAX ITIH5 ITPKA KCNA5 KCNA7 KCNIP1 KCNIP2 KCNK13 KCNK3 KCNN3 KCNT2 KIAA1549L KIAA1755 KIF1A KIF26B KIT KLHL3 KLHL4 LAD1 LAMC3 LASP1NB LAT LCK LCN10 LCN6 LDHA LEF1 LEFTY2 LGALS4 LGR6 LINC02798 LMCD1 LMO1 LOC101927345 LOC101929614 LOC102724428 LOC105373989 LOC105374298 LOC105374355 LOC105376722 LOC107985915 LOC400499 LOX LOXHD1 LPAR4 LPCAT3 LRMDA LRRC3C LRRC55 LRRC7 LRRC73 LRRN3 LRRTM3 LRTM3 LSP1 LTB LTBP4 LUM LYPD1 LYVE1 MAFK MAMLD1 MAP2 MAP3K7CL MARCO MARVELD2 MATN2 MATN3 MCF2L2 MDGA1 MDK MED12L MEGF9 MELTF MGST1 MID1 MKRN2OS MLF1 MLXIPL MME MMP16 MMP25 MOG MOXD1 MPIG6B MRC1 MS4A4A MSTN MT1X MTFP1 MTURN MUC5B MX1 MX2 MXRA5 MYCBPAP MYCN MYH6 MYL1 MYL12A MYL7 MYO5B MYO7B MYOC MYOT MYOZ1 MZT2A NAALADL2 NALCN NALF1 NALF2 NAP1L3 NCOR2 NECTIN1 NES NHS NKG7 NOS2 NPIPB6 NPPC NPR3 NPTX2 NQO1 NR5A2 NRIP3 NRK NRP2 NRXN2 NSG1 NT5E NTM NTNG2 NUP62CL NXNL1 NXPH4 OAS2 OAS3 OASL OGDHL OPCML OPN4 OSR1 OVGP1 OXER1 P2RX1 P2RX6 P2RY8 P3H2 PAK1 PAPPA PAPPA2 PARP15 PARVB PARVG PCARE PCDH15 PCDH17 PCSK1N PDE1A PDE5A PDE6A PEBP4 PENK PER2 PHACTR3 PHLDA1 PHOSPHO1 PI16 PIF1 PIK3R6 PINLYP PITX3 PKHD1L1 PLA2G2A PLA2G4F PLCE1 PLD4 PLD5 PLEKHH1 PLEKHH2 PLGLB2 PLIN2 PLIN5 PLP2 PLPPR4 PLXDC1 PNMA8B PNMT POMC PPP1R14B PPP1R1A PPP2R2B PRDM1 PRF1 PRG4 PRIMA1 PRODH PROS1 PRR16 PRRG4 PRRX2 PRSS35 PRSS36 PSD PTCH2 PTCHD4 PTDSS1 PTGER3 PTGFR PTN PTPRH PTPRR PTX3 QPCT QSOX1 RAB33A RAP1GAP RASL10A RASL11B RASSF10 RBP4 REPS2 RFPL4A RFPL4AL1 RGPD2 RGS17 RGS4 RGS9BP RHBDL2 RHBDL3 RHCG RIPOR2 RNF157 RPLP0 RPSA2 RSAD2 RTL3 RTN4RL1 RUBCNL RUNX1 RUNX2 RYR3 S100A10 S1PR3 SACK1F SALL3 SAMD12 SBK2 SBK3 SCD SCG2 SCGN SCN8A SCT SCUBE2 SDK1 SDSL SELL SEMA3D SEPTIN4 SERINC2 SERPINA3 SERPINA5 SERPINE1 SERTM1 SEZ6L SEZ6L2 SFRP4 SFRP5 SGPP2 SH3GL2 SHC3 SHC4 SHISA2 SHISA4 SIRPB2 SLC16A6 SLC16A9 SLC17A9 SLC19A3 SLC1A7 SLC26A4 SLC2A1 SLC44A3 SLC44A5 SLC4A3 SLC4A8 SLC5A1 SLC60A1 SLC6A1 SLC7A1 SLC9C1 SLCO4A1 SLITRK4 SMOC1 SMOC2 SMTNL2 SMYD1 SNAP47 SNCA SNCAIP SNTB1 SOCS2 SOX15 SOX17 SOX8 SOX9 SPATA31G1 SPOCK1 SPP1 SPRY4 SRCIN1 SRRM4 SSC5D SSTR5 STC1 STX1B STXBP2 SULF1 SULT1A2 SUSD4 SV2A SV2B SV2C SVOP SYN2 SYT12 SYT17 SYTL2 SYTL5 TANC2 TC2N TCF24 TDRD9 TENM1 TENM4 TENT5B TENT5C TFEC TFF3 TFPI2 TFRC TGFA TGFB2 TGM2 THBS2 THBS4 THY1 TIGD3 TIMP4 TLL2 TM6SF2 TMEM132B TMEM132C TMEM163 TMEM178B TMEM179 TMEM184A TMEM191B TMEM200C TMEM233 TMEM26 TMEM37 TMEM74 TMT1B TMTC1 TNFRSF11B TNFRSF4 TNFSF13B TNMD TNNI1 TNNT1 TNNT3 TOGARAM2 TOX TP63 TP73 TPM3 TRIL TRO TRPC4 TRPV3 TSPEAR TTC9 TTLL7 TUBA1B TUBA1C TUBA3D TUBA3E TUBB4A TUBB4B TWIST2 UBXN10 UCHL1 UNC13D VAT1L VCAN VDR VGLL2 VGLL3 VIT VSIG4 VSTM2L WNK3 WNT9A WT1 XAF1 XG XKR4 XPO4 XRCC4 ZC3H12B ZMYND15 ZNF300 ZNF365 ZNF536 ZNF541 ZNF703 ZNF880 ZSCAN4
Column: EHF2-12-2827-s001.xlsx-Table_S1_GEO-DEGs-Table_S1_Catalog_of_differentially_expressed_genes_DEGs_in_the_HCM_transcriptome_dataset_of_the_GEO_database

Genes (137): ACE2 ACKR1 ALOX5AP APOA1 APOLD1 ARPC3 ATP1A2 BTG2 C1QB C1QC C1QTNF1 C1R CA3 CCL2 CD14 CD163 CDC42EP4 CDKN1A CEBPB CEBPD CENPA CFD CHRDL2 CHST7 CLIC6 COL21A1 COMP CORIN CSRNP1 CTSC DDIT4 DUSP1 ELL2 ETNPPL F13A1 FBXO32 FCER1G FCN1 FCN3 FKBP5 FMOD FOS FPR1 FRZB GADD45G GATM HAMP HAVCR2 HCLS1 HJV HOPX HSPA2 IER3 IFITM2 IFITM3 IRX2 IRX6 ISG20 ITGA5 ITGB2 JAK2 LAPTM5 LCP1 LDLR LMCD1 LMOD2 LRRC49 LUM LYVE1 MAFB MAP3K6 MLLT11 MS4A6A MT1A MT1M MT1X MT2A MYC MYH6 NBPF20 NFKBIA NPTX2 OSR1 PDK4 PIK3IP1 PIM1 PLA2G2A PLCE1 PLEKHF1 PLIN2 PLIN3 PLTP PRICKLE1 PROM1 PROS1 RARRES1 RASD1 RASL11B RGS4 S100A10 S100A8 S100A9 S1PR3 SCN2B SERPINA3 SERPINE1 SERPINH1 SFRP1 SGK1 SH3BGRL3 SLC7A1 SLCO4A1 SLITRK4 SMOC2 SNCA SPP1 SRGN STAT3 TAF15 TENT5B THBS1 THBS4 TIMP1 TIPARP TKT TM7SF2 TMT1B TPM3 TRIB1 TUBA3C TUBA3D TUBA3E TYROBP UBASH3B YPEL2 ZDHHC9 ZFP36
Column: EHF2-12-2827-s001.xlsx-Table_S1_GEO-DEGs-Unnamed_1

Genes (994): AARSD1 ABHD14B ABL1 ACAA1 ACE2 ACOX1 ACVRL1 ACY1 ADA2 ADAM22 ADAM23 ADAMTS15 ADAMTS8 ADGRE2 ADGRE5 ADGRG2 ADH4 ADM AGRN AGRP AGXT AHCY AHSP AIF1 AIFM1 AK1 AKR1B1 AKT1S1 AKT3 ALCAM ALDH1A1 ALPP AMBP AMFR ANG ANGPT1 ANGPTL3 ANPEP ANXA11 ANXA3 ANXA4 AOC3 APBB1IP APEX1 APOM APP APRT ARG1 ARHGAP1 ARHGAP25 ARHGEF12 ARSA ARSB ART3 ASGR1 ATG4A ATOX1 ATP5IF1 ATXN10 AXIN1 AXL AZU1 B4GALT1 B4GAT1 BACH1 BAG6 BAIAP2 BANK1 BAX BCAM BCAN BCL2L11 BCR BID BIN2 BIRC2 BLMH BLVRB BMP6 BPIFB1 BSG BST2 BTN2A1 BTN3A2 C19orf12 C1QTNF1 C2 C4BPB CA1 CA13 CA2 CA3 CA4 CA5A CA6 CA9 CALCOCO1 CAMKK1 CANT1 CAPG CARHSP1 CASP10 CASP2 CASP3 CASP8 CBLIF CBLN4 CC2D1A CCDC80 CCL11 CCL13 CCL14 CCL15 CCL17 CCL18 CCL2 CCL22 CCL23 CCL25 CCL27 CCL28 CCL3 CCL4 CCL5 CCL7 CCL8 CCN1 CCN2 CCN3 CCN5 CCS CCT5 CD109 CD160 CD163 CD164 CD1C CD200 CD200R1 CD207 CD209 CD22 CD244 CD27 CD274 CD276 CD2AP CD300C CD300E CD300LF CD300LG CD302 CD34 CD38 CD4 CD40 CD40LG CD46 CD48 CD5 CD55 CD58 CD59 CD6 CD63 CD69 CD74 CD79B CD83 CD84 CD93 CD99 CD99L2 CDC27 CDC37 CDCP1 CDH1 CDH17 CDH2 CDH3 CDH5 CDH6 CDHR2 CDKN1A CDKN2D CDON CDSN CEACAM1 CEACAM5 CEACAM8 CEBPB CELA3A CEP20 CEP43 CEP85 CERT1 CETN2 CGREF1 CHAC2 CHGB CHI3L1 CHMP1A CHRDL1 CIAPIN1 CKAP4 CLC CLEC14A CLEC1A CLEC1B CLEC4D CLEC4G CLEC6A CLEC7A CLIP2 CLMP CLPP CLPS CLSTN2 CNDP1 CNPY4 CNST CNTN1 CNTN2 CNTN3 CNTN4 CNTN5 CNTNAP2 COL18A1 COL1A1 COL4A1 COL6A3 COLEC12 COMP COMT CORO1A COX5B CPA1 CPA2 CPB1 CPM CPPED1 CPXM1 CR2 CRACR2A CRADD CREG1 CRELD2 CRHBP CRIM1 CRIP2 CRKL CRTAM CSF1 CST3 CST6 CST7 CTF1 CTRB1 CTRC CTSC CTSD CTSF CTSO CTSV CTSZ CX3CL1 CXADR CXCL1 CXCL10 CXCL11 CXCL12 CXCL13 CXCL16 CXCL17 CXCL3 CXCL5 CXCL6 CXCL8 CXCL9 DAB2 DAG1 DAPP1 DARS1 DBI DBNL DCBLD2 DCTN1 DCTN6 DCXR DDR1 DECR1 DFFA DGKZ DIABLO DKK1 DKK3 DKK4 DLK1 DLL1 DNAJA2 DNAJB1 DNER DNMBP DNPH1 DOK2 DPP10 DPP4 DPP6 DPP7 DPY30 DRAXIN DRG2 DSC2 DSG2 DSG3 DSG4 EBAG9 EDAR EFEMP1 EFNA1 EFNA4 EGF EGFR EGLN1 EIF4B EIF4EBP1 EIF4G1 ELOA ENG ENO1 ENO2 ENPP2 ENPP7 ENTPD5 EPCAM EPHA1 EPHB4 EPHB6 EPO EPS8L2 ERBB2 ERBB3 ERBB4 ERBIN EREG ERP44 ESAM EZR F11R F2R F3 F7 F9 FABP1 FABP2 FABP4 FABP5 FABP9 FADD FAM3B FAM3C FAP FBP1 FCAR FCER2 FCGR2A FCGR2B FCRL1 FCRL2 FCRL5 FCRL6 FEN1 FETUB FGF19 FGF2 FGF21 FGFR2 FGR FHIT FIS1 FKBP1B FKBP4 FKBP5 FLI1 FLRT2 FLT1 FLT3 FLT3LG FLT4 FMNL1 FOLR1 FOLR2 FOLR3 FOXO1 FOXO3 FST FSTL3 FURIN FUS FUT8 FXN FXYD5 FYB1 GAL GALNT10 GALNT3 GAS6 GFER GFRA1 GFRA2 GFRA3 GGH GGT1 GGT5 GLB1 GLO1 GLOD4 GLRX GMPR GNLY GOLM2 GOPC GP1BA GP2 GP6 GPA33 GPC1 GPKOW GPR37 GRAP2 GRK5 GRPEL1 GSTA1 GSTA3 GUCA2A GUSB GYS1 GZMA GZMB GZMH HAGH HARS1 HAVCR1 HAVCR2 HBEGF HBQ1 HCLS1 HEXIM1 HGF HMBS HMOX2 HNMT HNRNPK HPCAL1 HPGDS HS6ST1 HSD11B1 HSPA1A HSPB1 HSPB6 HSPG2 HTRA2 HYAL1 HYOU1 ICA1 ICAM1 ICAM2 ICAM3 ICAM4 ICOSLG IDS IDUA IFNGR1 IGF2R IGFBP1 IGFBP2 IGFBP4 IGFBP6 IGFBP7 IGSF3 IGSF8 IKBKG IL10RB IL15 IL16 IL18BP IL19 IL1R1 IL1R2 IL1RN IL2RA IL36R IL4R IL5RA IL6 IL6ST IL7R IMPA1 ING1 INHBC INPP1 INPPL1 IPCEF1 IQGAP2 IRAG2 IRAK1 IRAK4 ITGA11 ITGA5 ITGA6 ITGAM ITGAV ITGB1 ITGB1BP2 ITGB2 ITGB5 ITGB6 ITGB7 ITIH3 JAM2 KAZALD1 KDR KEL KIFBP KIR2DL3 KIRREL2 KITLG KLB KLK1 KLK10 KLK11 KLK6 KLK8 KLRB1 KLRD1 KRT18 KYAT1 KYNU L1CAM LACTB2 LAG3 LAIR1 LAMA4 LAMP2 LAMP3 LAT LAT2 LAYN LBP LBR LCN2 LDLR LEP LEPR LGALS1 LGALS4 LGALS8 LGALS9 LGMN LHPP LIFR LILRA2 LILRA5 LILRB1 LILRB4 LPCAT2 LRP11 LRRC25 LRRN1 LSP1 LTA LTBP2 LTBR LXN LY6D LY9 LY96 LYN MAD1L1 MANF MANSC1 MAP2K6 MAP3K5 MAP4K5 MARCO MATN2 MAVS MAX MB MCAM MCFD2 MDK MED18 MEGF10 MEGF9 MEPE MERTK MESD MET METAP1D METAP2 MFAP5 MGLL MGMT MIA MIF MITD1 MLN MME MMP1 MMP3 MMP8 MMP9 MNDA MOG MPHOSPH8 MPI MPIG6B MPO MSLN MSR1 MSRA MSTN MVK MYO9B MYOC MZB1 MZT1 NAAA NADK NBL1 NBN NCAM1 NCAM2 NCAN NCF2 NCK2 NCR1 NCS1 NECTIN2 NECTIN4 NELL1 NELL2 NFASC NFATC1 NID1 NID2 NMNAT1 NOS1 NOS3 NOTCH1 NOTCH3 NPDC1 NPTXR NPY NRCAM NRP2 NSFL1C NT5C3A NT5E NTRK2 NTRK3 NUB1 NUCB2 NUDC NUDT2 NUDT5 OGN OLR1 OMD OSCAR OSM OXT P4HB PADI4 PAEP PAG1 PAMR1 PARK7 PARP1 PBLD PCDH1 PCDH17 PCSK9 PDCD1 PDCD1LG2 PDCD5 PDGFA PDGFB PDGFC PDGFRA PDLIM7 PEAR1 PEBP1 PECAM1 PFKFB2 PGF PGLYRP1 PI3 PIK3AP1 PIK3IP1 PILRA PILRB PKLR PLA2G10 PLA2G15 PLA2G1B PLA2G4A PLAU PLAUR PLIN1 PLIN3 PLPBP PLTP PLXNA4 PLXNB2 PLXNB3 PM20D1 PMVK PNLIPRP2 PODXL PODXL2 POLR2F PON2 PON3 PPCDC PPIB PPME1 PPP1R12A PPP1R2 PPP1R9B PPP3R1 PRCP PRDX3 PRDX5 PRDX6 PRKAB1 PRKAR1A PRKRA PROC PROK1 PRSS2 PRSS27 PRSS8 PRTFDC1 PRTN3 PSIP1 PSMD9 PSME1 PSME2 PSMG3 PSRC1 PTGDS PTPN1 PTPN6 PTPRF PTPRM PTPRN2 PTPRS PTS PVALB PVR PXN QDPR QPCT RAB37 RAB6A RABEPK RABGAP1L RAD23B RARRES2 RASSF2 RBKS RBP2 RBP5 REG1A REG1B REG3A REG4 RELT RET RETN RGMA RGMB RHOC RIGI RILP RNASE3 RNASET2 RNF41 ROBO1 ROBO2 ROR1 RRM2B RSPO1 RSPO3 RTBDN RWDD1 S100A11 S100A12 S100A4 S100P SAMD9L SCAMP3 SCARA5 SCARB2 SCARF1 SCARF2 SCG2 SCG3 SCLY SCRN1 SDC1 SDC4 SELE SELP SEMA3F SEMA4D SEMA7A SEPTIN9 SERPINB1 SERPINB6 SERPINB8 SERPINB9 SERPINE1 SESTD1 SETMAR SEZ6L SEZ6L2 SF3B4 SFRP1 SFTPA2 SFTPD SH2B3 SHMT1 SIAE SIGLEC1 SIGLEC7 SIRPB1 SIRT2 SKAP2 SLAMF7 SLC27A4 SMAD1 SMARCA2 SMOC1 SMOC2 SMPD1 SMPDL3A SNAP23 SNAP29 SNCG SNX9 SOD1 SOD2 SORD SORT1 SOST SPARC SPINK1 SPINK4 SPINK5 SPINT1 SPINT2 SPON1 SPON2 SPP1 SPRY2 SRC SRP14 SRPK2 SSC4D SSC5D ST6GAL1 STAMBP STAT5B STC1 STIP1 STK11 STK24 STK4 STX4 STX8 SUGT1 SULT1A1 SULT2A1 SUMF2 SUSD1 SUSD2 TACC3 TAFA5 TANK TARBP2 TBC1D17 TBC1D23 TBC1D5 TBCB TBCC TBL1X TCL1A TDRKH TEK TFF1 TFF2 TFF3 TFPI TFPI2 TFRC TGFA TGFB1 TGFBI TGFBR2 TGFBR3 TGM2 THBD THBS2 THBS4 THOP1 THPO THY1 TIA1 TIE1 TIMD4 TIMP1 TIMP3 TINAGL1 TJAP1 TMPRSS15 TMPRSS5 TMSB10 TNC TNF TNFRSF10A TNFRSF10B TNFRSF10C TNFRSF11A TNFRSF11B TNFRSF12A TNFRSF13B TNFRSF13C TNFRSF14 TNFRSF19 TNFRSF1A TNFRSF1B TNFRSF21 TNFRSF4 TNFRSF8 TNFRSF9 TNFSF10 TNFSF11 TNFSF12 TNFSF13 TNFSF13B TNFSF14 TPMT TPP1 TRAF2 TREM2 TREML2 TRIAP1 TRIM5 TST TXLNA TXNDC15 TXNDC5 TXNRD1 TYMP TYRO3 UBAC1 ULBP2 UMOD USO1 USP8 UXS1 VASH1 VASN VCAM1 VEGFA VEGFC VNN2 VPS37A VPS53 VSIR VTA1 VWA1 VWC2 VWF WARS1 WASF1 WFDC12 WWP2 YES1 YTHDF3 ZBTB16
Column: EHF2-12-2827-s001.xlsx-Table_S2_pQTL-id-Table_S2_Protein_Quantitative_Trait_Loci_pQTL

Paper: PMC12287861
